Gene lists read by software from the paper's tables and supplementary files (Rummagene). Names were converted to human gene symbols, whatever the organism studied; row order is not kept.

Genes (41): ADCYAP1 AHR AKT1 CD44 CEBPA CEBPD CORT CSF2 E2F1 ERBB2 FOXM1 FOXO1 HGF IL3 KRAS KRT17 LAMA5 LEP MAP2K1 MAP3K7 MITF MOG NR1H2 NUPR1 PTGER2 PTPRJ PTX3 RABL6 RAF1 SCAP SMAD3 TAL1 TBX2 TCF3 TET2 TNFSF11 TNFSF12 TNNI3 TP53 VEGFA ZFP36
Column: 12276_2018_Article_174.nxml--Upstream_regulator
Caption: many of the regulators involved in cell growth were activated in Apob-silenced livers (Table **2**)  Upstream regulators of genes in the Apob-silenced signature from mouse liversCSF2CD44ERBB2PTGER2TNFSF11RABL6MITFVEGFACEBPASMAD3LEPMOGTBX2TNFSF12E2F1MAP2K1CEBPDFOXM1HGFERKMAP3K7TET2AKTRAF1KRT17LAMA5PTPRJTAL1FOXO1TNNI3NUPR1TCF3AHRIL3ZFP36NR1H2KRASPTX3SCAPADCYAP1CORTTP53

Paper: PMC6235894
